Paper: PMC11391404
Source: Rummagene, which extracts columns of genes from supplementary tables. Genes are given as human symbols even where the study used another organism, and not in the table's order.

Column: ac4c02819_si_001.pdf-0-S2
Genes (9): RPS21, RPS20, RPS16, RPS19, RPS17, RPS13, RPS5, RPS18, RPS15
